Paper: PMC11071523 (part 1 of 2)
Source: Rummagene, which extracts columns of genes from supplementary tables. Genes are given as human symbols even where the study used another organism, and not in the table's order.

Column: media-2.xlsx-N_SVZ_versus_T_Mass-gene
Genes (1676): A2M ABCA2 ABCA8 ABCC3 ABHD17B ABHD6 ABI1 ABL2 ABLIM1 ABR ABTB3 ACAP2 ACSS3 ACTN2 ADAM19 ADAM22 ADAM23 ADAMTS1 ADAMTS14 ADAMTS18 ADAMTS4 ADAMTSL2 ADAP2 ADARB2 ADCY2 ADCY5 ADD1 ADD2 ADD3 ADGRL2 ADIPOR2 ADK AFF3 AGAP1 AGAP2 AGBL4 AGK AGPAT4 AGTPBP1 AHCYL1 AHCYL2 AHR AIF1L AIMP2 AK3 AK5 AKAP13 AKAP6 ALCAM ALDH3A2 ALK ALKBH5 AMD1 AMER2 AMZ1 ANAPC16 ANGPTL2 ANGPTL4 ANK2 ANK3 ANKFN1 ANKIB1 ANKRD18A ANKRD37 ANKS1B ANLN ANO4 ANO6 ANP32A ANTXR1 ANXA1 ANXA2 ANXA5 AOPEP APBB1 APBB2 APLP1 APLP2 APOC1 APOD APP ARAP2 ARFGEF3 ARGLU1 ARHGAP15 ARHGAP17 ARHGAP18 ARHGAP21 ARHGAP22 ARHGAP23 ARHGAP31 ARHGEF10 ARHGEF26 ARHGEF6 ARHGEF7 ARID5B ARL15 ARL17B ARL4A ARL4C ARL6IP5 ARMC9 ARMH4 ARRDC3 ARSG ASB3 ASPA ASPHD1 ATAD2 ATF3 ATF7IP ATG4C ATG7 ATP10B ATP11A ATP1A1 ATP1A2 ATP1B1 ATP6V0A1 ATP6V1G1 ATP8A1 ATP8B1 ATR AVEN B3GALT1 B3GAT1 B4GALNT1 BACH1 BACH2 BAG3 BANF1 BAZ1A BAZ2B BCAN BCAR1 BCAS1 BCAT1 BCL6 BEX1 BICC1 BID BIN1 BLM BMP7 BMPER BNC2 BNIP3L BOK BRINP3 BRSK1 BSDC1 BTBD8 BTG1 BTG2 BZW1 C10orf90 C11orf58 C11orf96 C12orf57 C12orf76 C19orf53 C1QA C1QB C1orf122 C1orf198 C2CD5 C3orf70 C5AR1 C6orf62 C8orf33 CA12 CACNA1A CACNB2 CADM1 CADM2 CADPS CALM2 CAMK1D CAMK2N1 CAPN3 CAPN5 CARD11 CARMIL1 CARNS1 CASK CASP8 CAST CAV1 CAV2 CAVIN1 CBR1 CBX3 CC2D2A CCDC102B CCDC80 CCDC88A CCL2 CCL4 CCM2 CCND1 CCND2 CCND3 CCNI CCNY CCP110 CCT6A CD163 CD22 CD24 CD47 CD55 CD63 CD74 CD9 CD96 CDC14B CDC42BPA CDC42BPB CDC42EP1 CDH10 CDH11 CDH12 CDH19 CDH2 CDH6 CDH8 CDHR3 CDK11A CDK14 CDK17 CDK18 CDK19 CDK4 CDK5RAP2 CDK6 CDKAL1 CDKN1A CDKN1C CDR2 CDS2 CELF1 CEMIP CEP112 CERCAM CERS4 CERS6 CES4A CFL2 CHADL CHD9 CHEK1 CHI3L1 CHI3L2 CHPT1 CHRM3 CHST11 CHST3 CKAP2 CLASP2 CLCN4 CLDN11 CLDND1 CLEC7A CLIC4 CLIP4 CLK1 CLMN CLVS1 CLYBL CMTM5 CMTM7 CNDP1 CNIH3 CNKSR2 CNP CNR1 CNTLN CNTN2 CNTN5 CNTNAP4 CNTNAP5 COA1 COBL COBLL1 COL16A1 COL1A2 COL20A1 COL22A1 COL23A1 COL4A5 COL5A2 COL6A1 COL9A2 COL9A3 COLGALT2 COPA COPG2 CORO1C CORO2B COX4I1 COX6A1 COX6B1 COX8A COXFA4 CP CPEB1 CPEB2 CPM CPNE2 CPNE4 CPVL CRACD CREB5 CRMP1 CRTC3 CRYAB CSGALNACT1 CSMD1 CSMD3 CSRP1 CSTPP1 CTIF CTNNA1 CTNNA2 CTNNA3 CTSB CTSC CTSL CTSS CUX2 CXXC5 CYP27A1 CYTH1 DAAM2 DAB2 DACH1 DACT3 DAPK2 DBF4 DBI DCBLD2 DCC DCLK1 DCLK2 DCUN1D4 DCX DDAH1 DDAH2 DDIT3 DDIT4 DDR2 DDX3Y DDX46 DDX60L DEK DENND2A DENND4A DGKB DGKD DGKG DGKH DHCR24 DHX57 DIAPH2 DIAPH3 DICER1 DIP2B DIP2C DISP1 DIXDC1 DLEU7 DLG1 DLG2 DLGAP1 DNAH11 DNAH14 DNAH17 DNAH7 DNAJB1 DNAJB2 DNAJB4 DNAJC6 DNAJC8 DNER DNM1 DNM2 DNM3 DNMBP DOCK1 DOCK10 DOCK7 DOCK9 DOP1B DPP10 DPP6 DPY19L1 DPYSL2 DSCAML1 DST DTNA DUSP16 DUSP6 DYNC1I2 DYNC1LI2 DYNC2H1 DYSF E2F3 EDIL3 EEF1A1 EEF2K EEIG1 EEPD1 EFHD1 EFNA1 EFR3B EGFR EGR1 EHBP1 EIF1AY EIF3M EIF4G2 EIF5 ELAVL3 ELF2 ELK3 ELL2 ELMO1 ELMOD1 ELOVL1 ELOVL5 ELOVL6 ELOVL7 EMC10 EMC2 EML4 EMP1 ENC1 ENDOD1 ENOSF1 ENPP2 ENTPD1 ENTREP1 EPB41L5 EPHA4 EPHB1 ERBB3 ERBIN ERC1 ERC2 ERH ERI1 ERMN ERO1A ESR1 ESR2 ESYT2 ETFRF1 ETV5 EVI2A EXOC4 EXOC6B EXTL3 EYA1 EYA2 EYA4 EYS EZH2 F13A1 F3 FA2H FAAH FAIM2 FAM107B FAM110B FAM124A FAM13C FAM162A FAM171A1 FAM177A1 FAM222A FAM3C FANCC FAR1 FARP1 FARS2 FAT1 FAT3 FAXDC2 FBN2 FBN3 FBXL2 FBXO7 FCGBP FCHO1 FEZ1 FGF1 FGF12 FGF14 FGF2 FGFR1 FGFR2 FHAD1 FHIT FILIP1L FKBP10 FKBP5 FLT1 FMN1 FMN2 FMNL2 FN3K FNBP1 FNBP1L FNDC3B FOLH1 FOS FREM2 FRMD4B FRMD5 FRMD6 FRMPD3 FRYL FTCDNL1 FTL FYB1 FZD3 GAB1 GABARAPL1 GABBR2 GABRB3 GAD1 GADD45B GADD45GIP1 GALNT1 GALNT11 GALNT15 GALNT17 GALNT18 GALNT2 GAMT GANC GAP43 GARNL3 GAS7 GATM GCA GEM GFAP GJC1 GJC2 GLCCI1 GLDC GLDN GLIS3 GLRA2 GLRA3 GLRX GLTP GLUD1 GLUL GNA14 GNAI1 GNAO1 GNB4 GNG2 GNG7 GNPTAB GOLIM4 GPATCH2 GPC5 GPC6 GPI GPM6A GPM6B GPNMB GPR137C GPR37 GPRC5B GPX4 GRAMD1B GRAMD1C GREM1 GRHL3 GRHPR GRIA1 GRIA3 GRIA4 GRID1 GRIK1 GRIK2 GRIN2B GRM3 GRM5 GSAP GSN GSTP1 GUCY1A2 H1-2 H2AC6 H2AZ2 H4C3 HAPLN2 HBA1 HBB HCLS1 HDAC11 HDAC4 HDAC5 HDAC9 HECW1 HECW2 HEPN1 HEY1 HHATL HHIP HIF1A HILPDA HIP1R HIPK2 HIVEP2 HIVEP3 HK2 HLA-DRA HLA-DRB1 HLCS HMGA2 HMGB1 HMGN1 HMGN2 HMOX1 HNRNPAB HNRNPDL HNRNPU HOPX HP1BP3 HRH1 HS3ST2 HS6ST3 HSP90AA1 HSPA12A HSPA1A HSPA1B HSPA2 HSPA5 HSPH1 HTRA1 HUNK ICA1 ID1 ID2 ID3 ID4 IDH1 IER2 IER3 IFITM3 IFT56 IGF2BP2 IGF2BP3 IGFBP2 IGFBP3 IGFBP5 IGSF8 IGSF9B IL1RAPL1 IL1RAPL2 IL2RA ILDR2 IMMP2L INF2 INPP1 INPP5F INSIG1 IPO13 IQGAP1 IQGAP2 IRAG1 IRAK2 IRF1 IRF2BP2 ITGA2 ITGA7 ITGB8 ITM2A ITM2B ITPK1 ITPKB ITPR1 ITPR2 ITSN1 IWS1 JAKMIP3 JAM3 JPT1 JUNB JUND KATNIP KAZN KCND2 KCND3 KCNH7 KCNH8 KCNIP1 KCNIP4 KCNJ10 KCNJ2 KCNMB4 KCNN2 KCNQ5 KCTD8 KDM3B KDM6A KHDRBS1 KIAA0319L KIAA0930 KIAA1549 KIAA1549L KIAA1755 KIAA1958 KIDINS220 KIF13A KIF13B KIF1A KIF26B KIF5C KIF6 KIRREL3 KLF12 KLF13 KLHDC10 KLHDC8A KLHL29 KLHL3 KLHL32 KLHL7 KLK6 KNOP1 KRT10 KSR1 KYNU LAMB1 LAMP2 LANCL2 LAPTM5 LARP6 LCP2 LDB3 LDHB LDLR LDLRAD3 LDLRAP1 LGALS1 LGALS3BP LGI3 LHFPL3 LHFPL4 LHFPL6 LHPP LIMA1 LIMCH1 LIMK1 LIN7A LIPA LLPH LMO1 LMTK1 LPAR1 LPGAT1 LRATD1 LRBA LRGUK LRIG1 LRIG3 LRP1 LRP2 LRP2BP LRRC1 LRRC63 LRRC7 LRRC8B LRRFIP1 LRRN1 LRRN3 LRRTM2 LSM3 LSS LUC7L3 LUZP1 LUZP2 LYN LYZ MACF1 MACROD2 MAFB MAG MAGI1 MAGI2 MAL MALRD1 MAML2 MAN1C1 MAN2A1 MAP1A MAP1B MAP1LC3B MAP2 MAP2K4 MAP3K1 MAP3K8 MAP4K4 MAP4K5 MAP7 MAP7D1 MAPK4 MAPK8 MAPK8IP1 MAPRE2 MAPT MARCHF1 MARCHF3 MARCHF9 MARCKSL1 MARS1 MASP1 MAST3 MAST4 MAT2A MATN2 MBNL2 MBP MCAM MCC MCL1 MCPH1 MCU MDFIC MDK MDM2 ME2 MED12L MEGF10 MEGF11 MEIS2 MEOX2 MERTK METTL15 MGAM MGAT3 MGAT5 MGST3 MICAL3 MIS18BP1 MLC1 MMP16 MOBP MOG MOK MOSPD2 MPC1 MPDZ MPP2 MPPED2 MPRIP MRC1 MRC2 MS4A4A MS4A4E MS4A6A MS4A7 MSRA MSRB3 MT1E MTA3 MTCH1 MTMR10 MTPN MTSS1 MTURN MTUS1 MUSK MVB12B MXI1 MYL6 MYLK MYO16 MYO18A MYO1D MYO1E MYO1F MYO3B MYO5A MYO6 MYRF MYRFL N4BP2 NACA NALCN NALF1 NAMPT NAP1L4 NAV1 NBEA NCALD NCAM1 NCAN NCBP2 NCOA7 NDE1 NDRG2 NDUFA5 NDUFAF6 NDUFS2 NDUFS5 NDUFS7 NEB NECAB1 NEGR1 NEK10 NEK6 NEO1 NES NETO2 NFASC NFIL3 NFIX NHSL1 NIBAN1 NICOL1 NINJ2 NIPAL3 NKAIN2 NKAIN3 NKX6-2 NLGN1 NLGN4Y NME1 NOVA1 NPC1 NPM1 NPSR1 NR4A1 NR4A2 NR4A3 NRCAM NREP NRG1 NRG3 NRP1 NRP2 NRXN1 NRXN3 NTM NTN1 NUAK1 NUCB2 NUP210L NUP42 NXPE3 NXPH1 OCIAD1 OCIAD2 ODC1 OGDH OLFM2 OPALIN OPCML ORAI2 ORC5 OS9 OSBP2 OSBPL10 OSBPL1A OSBPL3 OSBPL6 OSBPL9 OST4 OTUD7A OTUD7B P2RX7 P2RY14 P4HA1 PABPC1 PACC1 PACS2 PADI2 PALD1 PALM2AKAP2 PALS2 PAM PARD3 PCDH11X PCDH9 PCED1B PCGF5 PCNX2 PCNX4 PCSK6 PDE1A PDE1C PDE4B PDE5A PDE8A PDGFC PDGFD PDGFRA PDK4 PDSS2 PEBP1 PEG10 PER3 PEX5L PFKFB3 PFKP PGAM2 PGK1 PGM2L1 PGRMC1 PHACTR3 PHEX PHF14 PHF21B PHLDA3 PHLDB1 PHLPP1 PHPT1 PHTF2 PIAS2 PICALM PID1 PIEZO2 PIK3C2B PIK3R5 PIP4K2A PIPOX PITPNC1 PKIB PKNOX2 PKP4 PLA2G4C PLAAT1 PLAAT3 PLCB1 PLCL1 PLD1 PLD5 PLEKHA1 PLEKHA4 PLEKHB1 PLEKHG3 PLEKHH1 PLEKHH2 PLIN2 PLLP PLOD2 PLP1 PLS3 PLXNA2 PLXNA4 PLXNB1 PMEPA1 PMP2 PMP22 POGZ POLR2F POLR2J POU3F2 PPFIA2 PPFIBP1 PPM1E PPM1G PPM1H PPP1R12B PPP1R14A PPP1R16B PPP1R3C PPP1R3E PPP2R2A PPP2R2B PPP2R2C PRDX2 PREX1 PRIMA1 PRKAG2 PRKCA PRKCB PRKCZ PRKD1 PRNP PROX1 PRR18 PRRC2C PRSS51 PRUNE2 PSAP PSAT1 PSD2 PSD3 PSEN1 PTGDS PTGES3 PTK2 PTK2B PTK7 PTMS PTN PTP4A2 PTP4A3 PTPN12 PTPN13 PTPRD PTPRG PTPRK PTPRN2 PTPRO PTPRT PTPRZ1 PUS7 PXK PYGL QDPR QKI R3HDM1 R3HDM2 RAB11FIP4 RAB21 RAB31 RAB33A RAB34 RAB40B RAC1 RACK1 RAD18 RAD51B RALA RALGDS RAN RAP1GAP2 RAPGEF3 RAPGEF5 RAPH1 RARB RASA3 RASAL1 RASGEF1B RASGEF1C RASGRF1 RASGRF2 RASGRP3 RASSF2 RASSF4 RB1 RBM25 RBM3 RBM47 RBM6 RBM8A RBMS1 RBP1 RCAN2 RCBTB2 RCN2 RCSD1 REEP3 REPS2 RETREG1 REV3L RFC1 RFX2 RGCC RGL1 RGMA RGS16 RGS17 RGS2 RGS6 RHOB RHOJ RHOQ RHOU RHPN2 RILPL1 RIMKLB RIMS2 RIPOR2 RIT2 RLF RNASE1 RND3 RNF13 RNF130 RNF144A RNF157 RNF180 RNF220 RNH1 ROBO2 RPA3 RPH3A RPL10A RPL12 RPL13 RPL13A RPL15 RPL17 RPL18 RPL18A RPL19 RPL21 RPL22 RPL22L1 RPL23 RPL24 RPL26 RPL27 RPL27A RPL28 RPL29 RPL3 RPL30 RPL31 RPL32 RPL34 RPL35A RPL36 RPL36AL RPL37 RPL37A RPL38 RPL39 RPL41 RPL5 RPL6 RPL7 RPL7A RPL9 RPLP0 RPLP1 RPLP2 RPS10 RPS11 RPS12 RPS13 RPS14 RPS15 RPS16 RPS18 RPS19 RPS2 RPS20 RPS23 RPS24 RPS25 RPS26 RPS27 RPS27A RPS27L RPS28 RPS29 RPS3 RPS4X RPS4Y1 RPS5 RPS6 RPS6KA2 RPS6KA5 RPS7 RPS8 RPS9 RPSA RRBP1 RTN3 RTN4 RYBP S100A1 S100A6 S100B SAMD12 SAMD4A SAMD4B SAP18 SASH1 SAT1 SATB2 SCARB2 SCD SCD5 SCG2 SCMH1 SCN3A SCN8A SCRG1 SDK1 SEC14L5 SEC61G SECISBP2L SELENOP SELENOW SEMA3A SEMA3B SEMA4D SEMA5A SEMA5B SEPTIN4 SEPTIN7 SEPTIN8 SERF2 SERINC1 SERINC5 SERPINE1 SERPINI1 SESN3 SETBP1 SEZ6L SFRP4 SFT2D1 SGCE SGIP1 SGMS1 SGTA SH3BGRL3 SH3BP5 SH3GL3 SH3GLB2 SH3PXD2A SH3PXD2B SH3TC2 SHANK2 SHC4 SHISA6 SHISA9 SHROOM3 SHTN1 SIK3 SIL1 SIMC1 SIPA1L1 SIPA1L2 SIRT2 SKAP2 SLA SLAIN1 SLC11A1 SLC12A2 SLC13A3 SLC16A10 SLC16A7 SLC1A2 SLC22A15 SLC22A17 SLC22A23 SLC24A2 SLC24A3 SLC25A13 SLC25A27 SLC25A29 SLC25A37 SLC26A2 SLC27A1 SLC2A13 SLC2A3 SLC31A2 SLC35D2 SLC35D4 SLC35F1 SLC35G2 SLC38A1 SLC38A2 SLC38A6 SLC39A11 SLC39A14 SLC41A2 SLC44A1 SLC45A3 SLC4A4 SLC4A7 SLC4A8 SLC5A11 SLC60A2 SLC6A1 SLC7A14 SLC7A5 SLC8A1 SLC9A7 SLC9A9 SLCO1A2 SLCO2B1 SLCO3A1 SMC3 SMS SMURF2 SMYD3 SNCA SNED1 SNRK SNRNP200 SNRPD2 SNTB1 SNTG1 SNX1 SNX10 SNX29 SNX8 SNX9 SORCS2 SORT1 SOS2 SOX10 SOX11 SOX18 SOX2 SOX4 SOX5 SOX6 SOX9 SP100 SP3 SPAG1 SPAG16 SPAG9 SPARC SPATA22 SPATS2 SPDYE2 SPIDR SPNS2 SPOCK1 SPOCK3 SPRY1 SPSB1 SPTBN2 SPTBN4 SPTLC2 SRCIN1 SREBF1 SREBF2 SRGN SRI SRPRB SRRM3 SRRT SSB SSBP3 ST18 ST6GALNAC5 ST8SIA4 ST8SIA5 STAB1 STAC STAG1 STARD13 STAT1 STAT3 STIM1 STK17A STK17B STK33 STK40 STXBP3 STXBP6 SUB1 SUGCT SUMF1 SUMO2 SUN2 SYNDIG1 SYNE2 SYNJ2 SYNM SYT1 SYT11 SYT9 TACC1 TAFA1 TALDO1 TANC1 TAOK1 TARS3 TASP1 TBC1D1 TBC1D10A TBC1D12 TBC1D16 TBCD TBL1X TBXAS1 TCEA1 TCEAL7 TCEAL9 TCF7L2 TCFL5 TCP11L2 TECR TENM1 TENM2 TENM3 TENT5A TERF2IP TEX14 TEX2 TF TFEB TFEC TFRC TG TGFBI TGS1 THBS2 THSD4 THSD7A TIAM2 TIMP2 TIPARP TJP1 TJP2 TLE4 TLK1 TMBIM4 TMC6 TMCC1 TMCC2 TMED10 TMEM108 TMEM132B TMEM144 TMEM158 TMEM163 TMEM165 TMEM178B TMEM230 TMEM235 TMEM278 TMEM59 TMEM63A TMEM87A TMEM98 TMLHE TMPRSS5 TMSB10 TMSB4X TMTC2 TMTC4 TNFRSF12A TNFRSF19 TNIK TNPO3 TNRC18 TNRC6C TNS2 TNS3 TOB2 TOM1L2 TOMM7 TOP6BL TOX3 TP53TG5 TPM1 TPPP TPPP3 TPRG1 TPRN TPT1 TRERF1 TRIB2 TRIM2 TRIM24 TRIM4 TRIM56 TRIM9 TRIO TRIR TRPC4 TRPC4AP TRPM3 TRPM6 TSBP1 TSC22D4 TSPAN15 TSPAN31 TSPAN5 TTC28 TTC3 TTC39C TTLL11 TTLL7 TTYH1 TTYH2 TTYH3 TUBA1B TUBA1C TUBB TUBB2B TUBB4A TXNIP TYRO3 TYW1B UACA UBA52 UBASH3B UBC UBE2B UBE2R2 UBE4B UBL3 UCHL1 UGT8 ULK4 UNC5B UNC5C UNC5D UQCRB UQCRQ USH1C USP32 USP54 USP9Y UTRN UTY VAV3 VCL VGF VIM VKORC1L1 VMP1 VOPP1 VPS8 VSTM2B VWA1 VWA8 WARS1 WASL WDFY2 WDR49 WEE1 WHRN WWC1 WWTR1 XKR6 XYLT1 YBX1 YBX3 YPEL2 ZBTB38 ZBTB7C ZC3H12B ZC3H6 ZCCHC24 ZDHHC11B ZEB1 ZEB2 ZFAND5 ZFP36 ZFP36L1 ZFP36L2 ZFPM2 ZFYVE16 ZFYVE28 ZHX2 ZMAT3 ZMYND11 ZNF146 ZNF197 ZNF280D ZNF331 ZNF385D ZNF428 ZNF483 ZNF521 ZNF536 ZNF565 ZNF608 ZNF611 ZNF638 ZNF706 ZNF708 ZNF804B ZNF83

Column: media-2.xlsx-N_SVZ_versus_T_SVZ-gene
Genes (2121): A2M ABAT ABCA2 ABCA8 ABCC3 ABHD17B ABHD3 ABHD6 ABI2 ABL2 ABLIM1 ABR ABTB3 ACAP2 ACSS3 ACTN2 ACTR3B ADAM12 ADAM19 ADAM23 ADAMTS1 ADAMTS14 ADAMTS18 ADAMTS4 ADAMTS6 ADAMTSL2 ADAMTSL3 ADAP2 ADARB2 ADCY2 ADCY5 ADCY7 ADD1 ADD2 ADGRA3 ADGRB1 ADGRL2 ADGRV1 ADIPOR2 AFAP1 AFF3 AFMID AGAP1 AGAP2 AGBL1 AGBL4 AGK AGMO AGPAT4 AGTPBP1 AHCYL2 AHNAK AHR AIF1 AIF1L AIMP2 AK5 AKAP13 AKAP6 AKAP7 ALCAM ALK ALKBH5 AMD1 AMER2 AMN1 AMZ1 ANAPC5 ANGPT2 ANGPTL2 ANGPTL4 ANK2 ANK3 ANKFN1 ANKH ANKIB1 ANKRD10 ANKRD18A ANKRD37 ANKS1B ANLN ANO10 ANO4 ANP32A ANTXR1 ANXA1 ANXA2 AOPEP AP1B1 AP2A2 APBB1 APBB2 APLP1 APOC1 APOD APOE APP AQR ARAP2 ARF4 ARFGEF3 ARGLU1 ARHGAP15 ARHGAP17 ARHGAP18 ARHGAP21 ARHGAP22 ARHGAP23 ARHGAP24 ARHGAP25 ARHGAP31 ARHGAP32 ARHGAP42 ARHGEF10 ARHGEF10L ARHGEF12 ARHGEF26 ARHGEF37 ARHGEF6 ARHGEF7 ARID5B ARK2C ARL15 ARL4C ARL6IP5 ARMC9 ARMH4 ARPC1B ARRDC3 ARSG ASB3 ASCC3 ASIC4 ASPA ASPH ASTN1 ASXL2 ATAD2 ATAD5 ATE1 ATF3 ATF7IP ATG10 ATG4C ATG5 ATG7 ATP10B ATP11A ATP13A4 ATP1A1 ATP1B1 ATP5F1E ATP6V0A1 ATP8A1 ATP8B1 ATR AVIL AVL9 B2M B3GALNT2 B3GALT1 B3GAT1 B4GALNT1 BACH1 BACH2 BAG3 BANK1 BAZ1A BAZ2B BBOX1 BCAR1 BCAR3 BCAS1 BCL6 BCOR BEST1 BEX4 BICD1 BIN1 BLM BLTP1 BMAL2 BMP5 BMP7 BMPER BMPR2 BNC2 BNIP3L BOK BRAF BRIP1 BRSK1 BTBD3 BTBD8 BTG1 BTG2 BZW2 C10orf90 C11orf96 C12orf76 C1QA C1QB C1QTNF7 C1orf122 C1orf198 C1orf21 C1orf226 C21orf58 C2CD3 C2CD5 C3 C3orf70 C6orf62 CA12 CACNA1A CACNB2 CACNB4 CADM1 CADPS CADPS2 CALD1 CALM1 CALM2 CALN1 CALU CAMK1D CAMK2D CAMK2N1 CAND1 CAPG CAPN3 CAPN5 CAPRIN1 CAPZA2 CARD11 CARD8 CARMIL1 CARNS1 CASK CASP8 CAV3 CBL CBLB CBX3 CC2D2A CCDC102B CCDC125 CCDC14 CCDC18 CCDC191 CCDC57 CCDC80 CCDC88A CCL2 CCL3 CCL4 CCL4L2 CCM2 CCND3 CCNY CCP110 CCT6A CD109 CD14 CD163 CD163L1 CD22 CD24 CD47 CD55 CD58 CD74 CD81 CD86 CD9 CD96 CDC14B CDC42BPA CDC42BPB CDC42EP1 CDCA7L CDH1 CDH10 CDH19 CDH2 CDH20 CDH6 CDHR3 CDK13 CDK14 CDK17 CDK18 CDK19 CDK4 CDK5RAP2 CDK6 CDKL5 CDKN1C CDON CDR2 CDS2 CELF1 CEMIP CENPK CENPP CEP112 CERCAM CERS4 CERS6 CES4A CFAP46 CFAP54 CFL2 CFTR CHCHD3 CHD3 CHD7 CHD9 CHI3L1 CHKA CHL1 CHN1 CHPT1 CHRM3 CHST11 CHST3 CHST9 CHSY3 CIBAR1 CKB CLASP2 CLCN4 CLDN11 CLDND1 CLEC2D CLEC7A CLIC4 CLIC5 CLINT1 CLIP4 CLK1 CLMN CLVS1 CLYBL CMTM5 CMTM7 CNBD1 CNDP1 CNIH3 CNKSR2 CNOT2 CNOT4 CNP CNR1 CNTLN CNTN2 CNTNAP2 CNTNAP4 CNTNAP5 COA1 COBL COL16A1 COL1A1 COL1A2 COL21A1 COL22A1 COL28A1 COL3A1 COL4A2 COL4A5 COL5A2 COL6A1 COL8A1 COL9A2 COL9A3 COLGALT2 COP1 COPA COPG2 CORO1C CORO2B COX6C COXFA4 CPEB1 CPEB2 CPED1 CPNE2 CPNE4 CPOX CPT1A CPVL CRACD CREB1 CREB5 CRLF3 CRMP1 CROT CRPPA CRTC3 CRY1 CRYAB CRYL1 CSGALNACT1 CSMD1 CSMD3 CSRNP3 CSRP1 CST3 CSTPP1 CTDSPL CTIF CTNNA1 CTNNA2 CTNNA3 CTNNB1 CTSB CTSC CTSD CTSL CTSS CTSZ CTTNBP2 CUBN CUL5 CUX1 CUX2 CXXC5 CYBA CYLD CYP2J2 CYP3A5 CYSTM1 CYTH1 DAAM1 DAAM2 DACT3 DAPK1 DAPK2 DBI DCBLD2 DCC DCLK1 DCLK2 DCTN2 DCUN1D4 DCX DDAH1 DDIT4 DDX3Y DDX60L DECR1 DENND1B DENND2A DENND2B DENND3 DENND4A DENND4C DENND5A DEPTOR DGKD DGKG DGKH DGKI DHCR24 DHX57 DIAPH1 DIAPH2 DIAPH3 DICER1 DIO2 DIP2B DIP2C DIPK1A DISP1 DIXDC1 DLC1 DLEU7 DLG1 DLG2 DLGAP1 DLGAP2 DLGAP4 DMD DNAH11 DNAH7 DNAH9 DNAI7 DNAJB1 DNAJB2 DNAJC2 DNAJC6 DNER DNM2 DNM3 DOCK1 DOCK10 DOCK3 DOCK4 DOCK5 DOCK6 DOCK7 DOCK9 DOP1B DPP10 DPP6 DPY19L1 DPYD DPYSL2 DPYSL5 DRAM1 DSCAML1 DST DTNB DTX3 DUOX1 DUSP16 DYNC1I1 DYNC1I2 DYNC2H1 DYNC2I1 DYSF DZIP1 E2F3 EBF1 ECHDC2 ECM2 EDDM13 EDIL3 EDNRB EEF1A1 EEF1B2 EEF2K EEFSEC EEIG1 EEPD1 EFHC1 EFHD1 EFNA1 EFR3B EGFR EHBP1 EID1 EIF2AK2 EIF3B ELAPOR2 ELAVL3 ELK3 ELL2 ELMO1 ELN ELOVL2 ELOVL5 ELOVL6 ELOVL7 ELP4 EMC10 EMID1 EML2 EML4 EML6 EMP1 ENDOD1 ENO1 ENOSF1 ENOX1 ENPP2 ENTPD1 ENTREP1 EPB41 EPB41L1 EPB41L4A EPB41L5 EPC2 EPCIP EPHA4 EPHB1 EPS15 EPSTI1 ERBB3 ERBB4 ERBIN ERC1 ERI1 ERICH1 ERMN ESR1 ESR2 ESRRG ETFA ETNK1 ETS1 ETV1 ETV5 EVC EVI2A EXOC4 EXOC6B EXOSC8 EXT1 EXTL3 EYA1 EYA2 EZH2 EZR F13A1 F3 FA2H FAAH FADS2 FAIM2 FAM107A FAM107B FAM110B FAM111A FAM124A FAM135B FAM13C FAM162A FAM171A1 FAM177A1 FAM184A FAM20A FAM222A FAM3C FANCA FANCC FANCI FAR1 FARP1 FARP2 FARS2 FAT3 FAXDC2 FBN1 FBN2 FBN3 FBXL13 FBXL17 FBXO32 FBXO7 FCGRT FCHO1 FEZ1 FGF1 FGF12 FGF14 FGF2 FGFR1 FGFR2 FHAD1 FHIT FHOD3 FILIP1L FKBP10 FKBP5 FLI1 FLNA FLT1 FMN1 FMN2 FMNL2 FN3K FNBP1 FNBP1L FNDC3A FNDC3B FOLH1 FOS FOXN3 FREM1 FREM2 FRMD4A FRMD4B FRMD5 FRMD6 FRMPD4 FRS2 FRYL FTCDNL1 FTL FUT8 FYB1 FZD3 GAB1 GAB2 GABBR2 GABRA2 GABRB3 GAD1 GADD45B GALM GALNT1 GALNT11 GALNT15 GALNT18 GAMT GANC GAP43 GAPDH GARNL3 GART GAS7 GATM GBE1 GCNT2 GDAP1 GFAP GIPC1 GJB1 GJC1 GJC2 GLCCI1 GLDC GLDN GLI1 GLTP GLUL GNA14 GNAI1 GNAO1 GNB4 GNG2 GNG7 GNPTAB GOLIM4 GON4L GPATCH2 GPATCH2L GPC6 GPCPD1 GPI GPM6A GPM6B GPNMB GPR137C GPR37 GPRC5B GRAMD1B GRAMD1C GRAMD2B GRHPR GRIA3 GRIA4 GRID1 GRIK1 GRIK2 GRIK3 GRIN2B GRM3 GSAP GSE1 GSG1L GSN GTF2I GUCY1A2 GUSB H2AC6 H2AZ1 H3-3B H4C3 HAP1 HAPLN2 HBA1 HBA2 HBB HCLS1 HECTD2 HECW1 HECW2 HEPN1 HERPUD2 HES4 HHATL HIF1A HIP1R HIPK2 HIVEP2 HIVEP3 HK2 HLA-A HLA-B HLA-DPA1 HLA-DPB1 HLA-DRA HLA-DRB1 HLCS HMGA2 HMGN1 HMOX1 HNF4G HNRNPC HNRNPDL HNRNPH1 HNRNPU HOOK2 HPN HRH1 HS2ST1 HS3ST4 HS3ST5 HSDL2 HSP90AA1 HSP90AB1 HSPA12A HSPA1A HSPA1B HSPA2 HSPA5 HSPH1 HTRA1 HVCN1 HYCC1 ICA1 ICA1L ID2 ID3 ID4 IDH1 IER2 IER3 IFI44 IFI44L IFIT3 IFT56 IFT81 IGF2BP2 IGF2BP3 IGFBP2 IGFBP5 IGSF11 IGSF8 IGSF9B IKZF1 IL18 IL1RAP IL1RAPL1 IL2RA IL7 IMMP2L INF2 INPP1 INPP5D INPP5F INSIG1 INTS12 IP6K2 IPO9 IQCH IQCJ-SCHIP1 IQGAP1 IQGAP2 IRAG1 IRAK1BP1 IRAK2 IRAK3 IRF1 IRF2BP2 ITGA2 ITGA4 ITGA7 ITGB8 ITM2A ITM2B ITPK1 ITPKB ITPR1 ITPR2 ITSN1 IWS1 JAKMIP3 JAM2 JAM3 JUNB JUND KANK2 KAZN KCNB1 KCND2 KCND3 KCNH7 KCNH8 KCNIP1 KCNIP4 KCNJ10 KCNJ2 KCNMA1 KCNMB4 KCNN2 KCNQ5 KCNT2 KCTD8 KDM1A KDM3B KDM4C KDM5D KDM6A KEL KHDC1 KHDRBS1 KIAA0319L KIAA0825 KIAA0930 KIAA1549 KIAA1549L KIAA1671 KIAA1755 KIAA1958 KIDINS220 KIF13A KIF13B KIF15 KIF1A KIF26B KIF5C KIF6 KIRREL1 KIRREL3 KLF12 KLF13 KLHDC1 KLHDC10 KLHDC8A KLHL13 KLHL20 KLHL23 KLHL28 KLHL29 KLHL3 KLHL32 KLHL7 KLK6 KMT2C KMT2E KMT5B KNOP1 KNTC1 KRAS KYNU LAMA1 LAMB1 LAMC1 LAMP2 LANCL1 LANCL2 LAPTM5 LARP6 LCLAT1 LCP2 LDB3 LDLRAD3 LDLRAP1 LEF1 LFNG LGR4 LGR5 LHFPL2 LHFPL3 LHFPL4 LHFPL6 LIMCH1 LIMK1 LIN7A LIPA LMBR1 LMNTD1 LMO1 LMO2 LMTK1 LPAR1 LPAR6 LPGAT1 LPP LRBA LRCH1 LRFN5 LRGUK LRIG1 LRIG3 LRP1 LRP2 LRP4 LRRC1 LRRC4C LRRC63 LRRC7 LRRC8B LRRFIP1 LRRN1 LRRN3 LRRTM2 LRRTM3 LSS LUC7L LUC7L3 LUZP1 LUZP2 LYN LYPLA1 LYST MACF1 MACROD2 MAF MAFB MAG MAGEC3 MAGED1 MAGI1 MAGI2 MAGI3 MAK MAL MALRD1 MAMDC2 MAML2 MAN1A1 MAN1C1 MAN2A1 MAP1A MAP1LC3A MAP2 MAP3K1 MAP4K4 MAP4K5 MAP7 MAPK8 MAPK8IP1 MAPRE2 MAPT MARCHF1 MARCHF3 MARCHF9 MARCKSL1 MARK1 MASP1 MAST2 MAST3 MAST4 MATN2 MBD6 MBNL2 MBP MCAM MCC MCL1 MCM3AP MCPH1 MCU MDFIC MDM2 ME2 MECOM MED12L MED13L MEGF10 MEGF11 MEIS2 MEIS3 MEOX2 MERTK MEST METTL15 METTL21A MFAP3L MGAM MGAT5 MGLL MGST1 MGST3 MICAL3 MID1 MINK1 MIS18BP1 MKLN1 MKRN3 MLC1 MMP16 MMS22L MNAT1 MOB1B MOB3B MOBP MOG MOK MOSPD2 MPC1 MPDZ MPP2 MPPED2 MRAS MRC1 MRC2 MROH1 MRTFB MS4A4A MS4A4E MS4A6A MS4A7 MSH3 MSR1 MSRA MT2A MT3 MTA3 MTCP1 MTMR10 MTMR3 MTMR7 MTUS1 MUSK MVB12B MXI1 MYEF2 MYH10 MYL6 MYLK MYO10 MYO16 MYO18A MYO1D MYO1E MYO1F MYO5A MYO5C MYO6 MYOF MYRF MYRFL N4BP2 NAA11 NALCN NALF1 NAMPT NAV1 NCALD NCAM1 NCAM2 NCAN NCAPD3 NCAPG2 NCK1 NCKAP5 NCOA3 NCOA7 NDE1 NDRG1 NDUFAF6 NDUFS2 NDUFS5 NDUFS7 NEBL NECAB1 NEDD9 NEGR1 NEK10 NEK11 NEK3 NEK6 NELL2 NEO1 NETO2 NFASC NFIB NFIL3 NFIX NHSL1 NIBAN1 NINJ2 NIPAL3 NIPSNAP2 NKAIN2 NKAIN3 NKX6-2 NLGN1 NLGN4X NLGN4Y NMD3 NNMT NOL4 NOS1AP NOVA1 NPC1 NPL NPNT NPSR1 NR2F1 NR4A2 NR6A1 NRCAM NREP NRG1 NRG3 NRIP1 NRN1 NRP1 NRP2 NRXN1 NRXN3 NSD2 NT5C3A NT5DC1 NT5DC3 NTM NTN1 NTNG1 NUAK1 NUCKS1 NUP107 NUP160 NUP210L NUP42 NUPR1 NXPE3 NXPH1 OGDH OGFRL1 OLA1 OLFM2 OMD OPALIN OPCML OPHN1 ORAI2 ORC5 OS9 OSBP2 OSBPL10 OSBPL11 OSBPL1A OSBPL3 OSBPL6 OSBPL8 OSBPL9 OSTM1 OTUD7A OTUD7B OVOL2 P2RX7 P2RY14 P4HA1 P4HA3 PABPC1 PABPC1L PACC1 PACS1 PACS2 PACSIN2 PADI2 PAK3 PALLD PALM2AKAP2 PALS2 PAM PAPPA PARD3 PARD3B PARP14 PARP4 PARP8 PARVA PATJ PAXBP1 PBX1 PCDH15 PCDH7 PCDH9 PCED1B PCGF5 PCNT PCNX2 PCNX4 PCSK5 PCSK6 PDE1A PDE1C PDE3A PDE4B PDE8A PDE9A PDGFC PDGFD PDGFRA PDK4 PDLIM5 PDSS2 PDXDC1 PEBP1 PELI1 PELI2 PER3 PEX5L PFKFB3 PGAM2 PGK1 PGM2L1 PGRMC1 PHACTR1 PHACTR3 PHEX PHF14 PHF21B PHLDB1 PHLPP1 PIAS2 PIBF1 PICALM PID1 PIEZO2 PIK3C2A PIK3C2B PIK3R5 PIP4K2A PIPOX PITPNC1 PKNOX2 PKP4 PLA2G4C PLAAT3 PLCB1 PLCE1 PLCH1 PLCL1 PLCL2 PLD1 PLEKHA1 PLEKHA2 PLEKHA4 PLEKHA7 PLEKHG3 PLEKHH1 PLEKHH2 PLIN2 PLLP PLP1 PLPP2 PLS3 PLTP PLXNA2 PLXNA4 PMEPA1 PMP22 PNKP PODXL POGZ POLH POLQ POLR1C POLR2F POM121 POMZP3 PON2 POR POSTN POU3F2 PPFIA2 PPFIBP1 PPFIBP2 PPM1E PPM1H PPP1R12A PPP1R12B PPP1R14A PPP1R16B PPP1R3C PPP1R3E PPP2R2A PPP2R2B PPP2R2C PPP3CA PRCP PRDM5 PREX1 PRIM2 PRIMA1 PRKAG2 PRKCA PRKCH PRKCZ PRKD1 PRKRIP1 PRNP PROX1 PRP4K PRR18 PRR5L PRRC2C PRRX1 PRSS23 PRSS51 PRTG PRUNE2 PSD3 PSEN1 PSMA7 PTBP2 PTBP3 PTCH1 PTEN PTGDS PTGES3 PTK2 PTK2B PTK7 PTMA PTP4A2 PTPN12 PTPN13 PTPN14 PTPRC PTPRD PTPRG PTPRJ PTPRK PTPRN2 PTPRO PTPRT PTPRZ1 PUM1 PUS7 PXK PXYLP1 PYGL PYROXD1 QDPR QKI QSER1 QTRT2 RAB11FIP4 RAB30 RAB31 RAB33A RAB3IP RAB40B RAD18 RALA RALGDS RALYL RAP1B RAP1GAP2 RAPGEF3 RAPGEF5 RAPH1 RARB RARRES1 RARS1 RASA2 RASA3 RASAL1 RASGEF1B RASGEF1C RASGRF1 RASGRF2 RASGRP1 RASGRP3 RASSF2 RB1 RBBP8 RBFOX1 RBFOX2 RBL1 RBM25 RBM47 RBM4B RBM6 RBMS1 RCAN2 RCBTB2 RCOR1 RCSD1 RDX RECQL REDIC1 REEP3 RELL1 REPS1 REPS2 RERG RETREG1 REV3L RFC1 RFC3 RFTN1 RFX2 RFX3 RFX4 RGCC RGL1 RGMA RGS12 RGS16 RGS17 RGS2 RGS6 RHEB RHOB RHOH RHOJ RHOQ RHOU RHPN2 RIC3 RIC8B RICTOR RILPL1 RIMKLB RIMS1 RIMS2 RIN3 RIPOR2 RIT2 RLF RNF111 RNF13 RNF130 RNF144A RNF150 RNF157 RNF180 RNF19A RNF212B RNF216 RNF220 RNGTT ROBO2 ROCK2 RORA RORB RPA3 RPH3A RPL10 RPL10A RPL12 RPL13 RPL17 RPL21 RPL23 RPL26 RPL27 RPL27A RPL30 RPL31 RPL32 RPL34 RPL35A RPL36 RPL36AL RPL37 RPL37A RPL38 RPL39 RPL41 RPL7 RPL9 RPLP1 RPLP2 RPS10 RPS12 RPS13 RPS15A RPS17 RPS18 RPS19 RPS20 RPS21 RPS23 RPS25 RPS26 RPS27 RPS27A RPS28 RPS29 RPS3 RPS6 RPS6KA2 RPS6KA5 RRBP1 RTN3 RTN4 RUFY2 RUNX1 RUNX2 RYBP RYR2 S100A1 S100A10 S100A11 S100A6 S100B SACS SAMD12 SAMD4A SAMD4B SAMD9L SAMTOR SARAF SASH1 SAT1 SATB2 SBF2 SCARB2 SCD SCD5 SCG2 SCMH1 SCN1A SCN3A SCN8A SCOC SCUBE3 SDC2 SDK1 SEC13 SEC14L5 SEC31A SEC61G SEC62 SECISBP2L SEL1L3 SELENOP SELENOW SEMA3A SEMA3B SEMA3C SEMA4D SEMA5A SEMA5B SEMA6A SEPTIN11 SEPTIN4 SEPTIN7 SEPTIN8 SEPTIN9 SERINC1 SERINC5 SERP1 SERPINE1 SERPINI1 SESN3 SESTD1 SETBP1 SETD2 SEZ6 SEZ6L SFRP4 SFT2D1 SGCD SGCE SGIP1 SGK1 SGK2 SGMS1 SGTA SH2B2 SH3BP5 SH3GL3 SH3PXD2A SH3PXD2B SH3TC2 SHANK2 SHC4 SHISA6 SHISA9 SHOC1 SHROOM3 SHROOM4 SHTN1 SIK3 SIL1 SIMC1 SINHCAF SIPA1L1 SIPA1L2 SIRT2 SKAP1 SKAP2 SLA SLAIN1 SLC11A1 SLC12A2 SLC13A3 SLC13A4 SLC14A1 SLC16A10 SLC16A7 SLC16A9 SLC1A2 SLC1A3 SLC22A15 SLC22A23 SLC24A2 SLC24A3 SLC25A13 SLC25A27 SLC25A29 SLC25A40 SLC26A2 SLC27A1 SLC2A13 SLC2A3 SLC31A2 SLC35D2 SLC35F1 SLC35G2 SLC38A1 SLC38A2 SLC38A6 SLC39A11 SLC39A14 SLC3A2 SLC41A2 SLC44A1 SLC45A3 SLC4A4 SLC4A7 SLC4A8 SLC5A11 SLC60A2 SLC6A1 SLC6A15 SLC7A14 SLC7A5 SLC8A1 SLC9A7 SLC9A9 SLCO1A2 SLCO2B1 SLCO3A1 SLF1 SLF2 SMARCC1 SMC5 SMCHD1 SMURF2 SMYD3 SNAP25 SNAP91 SNCA SNCAIP SND1 SNRK SNRNP200 SNTG1 SNTG2 SNX1 SNX29 SNX30 SNX8 SNX9 SOAT1 SOD2 SON SORCS2 SORCS3 SORT1 SOS1 SOX10 SOX11 SOX4 SOX6 SP100 SP3 SPAG1 SPAG16 SPARC SPARCL1 SPATA1 SPATA22 SPATS2 SPCS2 SPDYA SPDYE1 SPDYE2 SPDYE3 SPHKAP SPIDR SPINT2 SPNS2 SPOCK1 SPOCK3 SPON1 SPP1 SPRED2 SPRY1 SPRY4 SPSB1 SPSB4 SPTAN1 SPTBN2 SPTBN4 SPTLC2 SRBD1 SRCIN1 SREBF1 SREBF2 SRGAP1 SRGN SRP14 SRPK1 SRRM1 SRRM3 SRSF10 SRSF7 SSBP4 SSH2 SSPN ST18 ST3GAL4 ST3GAL5 ST6GALNAC3 ST8SIA1 ST8SIA4 ST8SIA5 STAB1 STAC STARD13 STAT1 STAU2 STIM1 STK17A STK17B STK32B STK33 STK38L STK40 STMN1 STMN4 STOX2 STX8 STXBP3 STXBP6 SUGCT SULF1 SUMF1 SUSD1 SUSD6 SV2B SVIP SYN3 SYNDIG1 SYNE2 SYNJ2 SYNM SYT1 SYT11 SYT9 TACC1 TAF1B TAFA1 TALDO1 TANC2 TAOK1 TAOK3 TAPBP TARS3 TASP1 TAX1BP1 TBC1D1 TBC1D12 TBC1D16 TBC1D8 TBCD TBL1X TBXAS1 TCEA2 TCEAL7 TCF4 TCF7L1 TCFL5 TCP11L2 TEAD1 TECR TENM1 TENM2 TENT5A TERF2IP TEX2 TF TFEB TG THBS2 THRB THSD4 THSD7A TIAM2 TIMP2 TIPARP TJP1 TJP2 TLE4 TLK1 TM7SF3 TMBIM6 TMC6 TMC7 TMCC1 TMCC2 TMED10 TMEFF2 TMEM108 TMEM144 TMEM163 TMEM165 TMEM168 TMEM178B TMEM230 TMEM235 TMEM258 TMEM278 TMEM59 TMEM63A TMEM67 TMEM98 TMLHE TMOD2 TMOD3 TMPRSS5 TMSB10 TMSB4X TMTC2 TMTC4 TNFAIP8 TNFRSF19 TNIK TNPO3 TNRC18 TNRC6A TNRC6C TNS2 TNS3 TOM1L2 TOMM20 TOMM7 TOP6BL TOX3 TP53 TP53INP1 TP53TG5 TPM1 TPPP TPRG1 TPT1 TRABD2B TRAF3IP2 TRAK1 TRERF1 TRIB2 TRIM14 TRIM2 TRIM22 TRIM24 TRIM26 TRIM4 TRIM5 TRIM56 TRIM9 TRIO TRPC4 TRPC4AP TRPM3 TRPM6 TRPS1 TRRAP TSBP1 TSC22D4 TSGA10 TSHZ2 TSHZ3 TSPAN15 TSPAN31 TSPAN5 TTC17 TTC28 TTC39C TTLL11 TTLL7 TTYH1 TTYH2 TTYH3 TUBA1A TUBA1B TUBA1C TUBB2A TUBB2B TUBB4A TUT4 TUT7 TVP23A TXNIP TYRO3 TYROBP TYW1B UACA UBA52 UBAC2 UBASH3B UBC UBE2A UBE2B UBE2E1 UBE2E3 UBE2G2 UBE2H UBE2R2 UBE3C UBE4B UBL5 UCHL1 UGP2 UGT8 ULK4 UNC13A UNC5B UNC5C UNC5D UQCC5 UQCR10 UQCRB UQCRQ USH1C USH2A USP15 USP32 USP4 USP42 USP53 USP54 USP9Y UST UTRN UTY UVRAG VAV3 VCAN VCL VEGFA VGF VIM VKORC1L1 VMP1 VOPP1 VPS13A VPS13B VPS35L VPS36 VPS8 VRK2 VSIG4 VSTM2B VWA1 VWA3B VWC2L WASL WDFY2 WDFY3 WDR12 WDR20 WDR35 WDR49 WEE1 WHRN WLS WNK3 WRN WTAP WWC1 XAF1 XKR4 XKR6 XPR1 XYLT1 YAP1 YPEL2 YWHAB ZBTB38 ZC3H12B ZC3H12C ZC3H6 ZC3HAV1 ZCCHC24 ZDHHC11B ZDHHC15 ZEB1 ZEB2 ZFAND5 ZFAND6 ZFC3H1 ZFHX3 ZFP36 ZFP36L1 ZFP36L2 ZFPM2 ZFY ZFYVE16 ZFYVE28 ZHX2 ZMAT3 ZMYM4 ZNF124 ZNF146 ZNF148 ZNF197 ZNF213 ZNF280D ZNF331 ZNF43 ZNF462 ZNF483 ZNF490 ZNF521 ZNF536 ZNF562 ZNF586 ZNF611 ZNF638 ZNF706 ZNF708 ZNF736 ZNF804A ZNF804B ZNF81 ZNF814 ZNF83
